Paper: PMC9581928
Gene lists read by software from the paper's tables and supplementary files (Rummagene). Names were converted to human gene symbols, whatever the organism studied; row order is not kept.

Column: 41467_2022_33848_MOESM9_ESM.xlsx-Sheet1-Antigen_Name
Caption: cytometric analysis of pluripotency, Alexa Flour 488 anti-OCT3/4, PE anti-SOX2, V450-SSEA-4, and Alexa Flour 64**7**  Supplementary Data 7
Genes (35): ACTA1, ARL13B, ARR3, ARRB1, BHLHE22, CALB1, CRX, CYCS, EBF3, GFAP, GNAO1, GNAT1, GNAT2, ISL1, NRL, ONECUT2, OPN1SW, OTX2, PAX6, POU5F1, PRKCA, PRPH2, PVALB, RBFOX3, RCVRN, RHO, RLBP1, ROM1, SLC1A3, SOX17, SOX2, SOX9, TFAP2A, TUBB3, VSX2

Column: 41467_2022_33848_MOESM7_ESM.xlsx-5b_GOI_AMD_risk_genes-gene_name
Caption: Supplementary Data 5
Genes (43): ABCA1, ACAD10, APOE, ARHGAP21, ARMS2, B3GLCT, C2, C3, C9, CD63, CETP, CFB, CFH, CFI, CIMIP1, CNN2, COL4A3, COL8A1, CTRB1, CTRB2, HTRA1, LIPC, MMP9, NPLOC4, PILRA, PILRB, PRLR, RAD51B, RDH5, RORB, SKIC2, SLC16A8, SPEF2, SRPK2, SYN3, TGFBR1, TIMP3, TMEM97, TNFRSF10A, TRPM3, TSPAN10, VEGFA, VTN

Column: 41467_2022_33848_MOESM5_ESM.xlsx-supplement_movies-HT_day_D
Caption: differential interference contrast and fluorescence en-face microscopy of living HROs once a day (Fig. **3**)  Supplementary Data 3
Genes (5): ACKR2, CENPX, CTRL, MAB21L3, UBA7

Column: 41467_2022_33848_MOESM6_ESM.xlsx-GOI_CELL_TYPE-gene_name
Caption: and selected pathologic processes, we assembled custom-made genes-of-interest (GOI) lists from literature (Supplementary Data **4**)  Supplementary Data 4
Genes (59): ABCA4, ANXA6, ARR3, ARRB1, CAV1, CAV2, CNGA1, CNGA3, CNGB1, CNGB3, CRX, CTSH, CTSO, EGFR, ENO1, GLUL, GNAI2, GNAT1, GNAT2, GNB3, GNB5, GNGT1, GNGT2, GRK1, GRK7, GUCA1A, GUCA1B, GUCA1C, GUCY2D, NES, NR2E3, NRL, NXNL1, OPN1LW, OPN1MW, PDE6A, PDE6B, PDE6C, PDE6G, PDE6H, PEBP1, PGK1, PRPH2, RCVRN, RDH12, REEP6, RGS9, RGS9BP, RHO, RP1, RXRG, S100A16, SLC24A1, SOX2, SOX9, SPC25, SYP, THRB, VIM

Column: 41467_2022_33848_MOESM6_ESM.xlsx-GOI_GLIOSIS-gene_name
Caption: and selected pathologic processes, we assembled custom-made genes-of-interest (GOI) lists from literature (Supplementary Data **4**)  Supplementary Data 4
Genes (26): AMIGO2, B3GNT5, CD109, CD44, CP, CXCL10, EMP1, FBLN5, FKBP5, GBP2, GFAP, GGTA1, HSPB1, OSMR, PSMB8, PTGS2, PTX3, S100A10, S1PR3, SERPINA3, SERPING1, SPHK1, TGM1, TIMP1, TM4SF1, VIM

Column: 41467_2022_33848_MOESM6_ESM.xlsx-GOI_EXTRUSION-gene_name
Caption: and selected pathologic processes, we assembled custom-made genes-of-interest (GOI) lists from literature (Supplementary Data **4**)  Supplementary Data 4
Genes (77): ABR, ADGRB1, APC, ARHGEF1, ASIC1, ASIC2, ASIC3, ASIC4, CAV1, CCL2, CCND3, CDC42, CDC42BPA, CDKN1B, CLCC1, ELMO1, ERBB2, F2RL1, FGF2, FOS, GAS2, HRAS, ITGAV, ITGB3, JAK2, KCNK2, KDR, KRAS, LATS1, LATS2, LIMA1, LIMK1, MAPK1, MAPK14, MAPK3, MAPK8, MMP1, MMP2, MMP7, MST1, MYH10, MYH14, MYH7B, MYH9, MYLK, MYLK3, MYO1B, PDGFRB, PDK4, PIEZO1, PIEZO2, PLXNA1, PTK2, RELA, RHOA, ROBO2, ROCK1, ROCK2, S1PR2, SAV1, SCRIB, SEMA3A, SLIT1, SLIT2, SLIT3, SPHK1, STAT3, STK3, TGFB1, TNFRSF1A, TNFRSF1B, TP53, TRPC1, TWIST1, UROD, WWTR1, YAP1
